Paper: PMC12261757
Source: Rummagene, which extracts columns of genes from supplementary tables. Genes are given as human symbols even where the study used another organism, and not in the table's order.

Column: 12920_2025_Article_2184.nxml-Table_2-Gene
Genes (32): ADSL, PPP3CA, IQSEC2, SCN1A, PRRT2, KIF1A, ARHGEF9, SLC2A1, KCNQ2, DEPDC5, CACNA1A, SYNGAP1, NPRL3, GABRA1, NF1, NUS1, COL4A2, NEXMIF, TSC2, ATP1A3, GABRB3, SLC25A15, SETBP1, LGI1, KCNT1, DCX, KMT2D, CHRNB2, SCN8A, GABRG2, CLN5, TSC1
